Paper: PMC8301912
Source: Rummagene, which extracts columns of genes from supplementary tables. Genes are given as human symbols even where the study used another organism, and not in the table's order.

Column: biomolecules-11-00961.nxml--Gene_Name
Caption: found differentially altered proteins (DAPs) (13 increased and 9 decreased proteins, respectively) (Figure 3A) (**Table 3**)  Proteomic analysis with differentially altered proteins (DAPs) in the ME/CFS patients compared to the controlsCTSWHLA-ELAMTOR1RBCK1TUBGCP2C9orf78CRTAPBET1LRMC1LYPLA2SLC16A3NT5CUBE2AMLKLSLC25A24PDPRATP5F1EPANK2LAGE3VNN1KRT10DGLUCY
Genes (22): ATP5F1E, BET1L, C9orf78, CRTAP, CTSW, DGLUCY, HLA-E, KRT10, LAGE3, LAMTOR1, LYPLA2, MLKL, NT5C, PANK2, PDPR, RBCK1, RMC1, SLC16A3, SLC25A24, TUBGCP2, UBE2A, VNN1
